Paper: PMC8516976 (part 2 of 2)
Source: Rummagene, which extracts columns of genes from supplementary tables. Genes are given as human symbols even where the study used another organism, and not in the table's order.

Column: 42003_2021_2721_MOESM3_ESM.xlsx-expTregx2_vs_expTregx5-6-Gene
Caption: after either 2 (expTreg×2) or 5–6 cycles of expansion (expTreg×5). We detected 85 and **1**  Supplementary Data 1
Genes (524): LAT, TIMM23, BCL2, SEC22B, UQCRQ, CD6, MAP3K14, IRF1, ATG14, BCL6, PSMA6, CXCL8, IL1A, ITGB8, SERPINB9, PIK3R2, RPL3, RAG2, CTSD, TP53, NCAM1, SOS2, TNFRSF6B, ISG15, MAPK3, PSMA3, MAP3K7, CD200, PFKL, AKT1, CTSW, USP15, CDC42, IRF3, RARG, TOMM6, WAS, TPR, IL7, VAV1, CD40, IL10, ADAR, SMAD2, CDC26, TRIM26, IRF9, CD8B, RAI1, ACADVL, CD33, ATP5MF, CXCL2, PTCD1, HAVCR2, PTGS2, NSD2, NFIL3, LAMP1, MAP2K2, MDH2, KYAT1, NCR3, TFB2M, HADHB, IRF7, BID, SMAD5, CD274, IKZF4, TSC2, JAK1, PPP2R5D, DDIT4, IL2RB, CD68, PRKCB, CXCL3, HDAC8, ICAM1, CSF2, ARAF, NR3C1, IL13, PTPN6, IL2RG, LILRB3, HDAC7, TRIM34, UBE2F, HMGCR, HIF1A, IKBKE, CCR4, KLRB1, LEF1, PTGER4, CTNND1, CD7, SLC3A2, SH2D1A, CD86, RBX1, PARP1, PDHA1, SCD, GOT1, ACSL5, EGR1, CPT1B, IFNAR1, MAGED1, PHGDH, IFNGR2, RNASEL, TRAF3, PSPH, NDUFA2, IL6ST, FOSB, NFAT5, IL16, HLA-E, TIGIT, IFIT2, PRF1, GNAI2, NMT1, NME2, OASL, UBE2V1, IFI30, TRIM25, DUSP1, CEACAM1, CASP8, PFKP, PPARA, SLC2A2, IL33, NCOR2, CCR5, IRF6, PCCA, TAOK2, CALM1, RELA, SH3BP2, CXCL10, OAS2, TOLLIP, NAA20, CCR7, FLCN, CD3E, ADORA2A, CCR8, VSIR, PYCR1, CD28, CRLF2, NKG7, PIK3C3, ATP6V1F, WDR45, PIK3R1, CCL15, ALDH8A1, DIABLO, TIMP1, OAS1, PRDM1, SRC, STAT5B, PLCG1, CCL25, SOCS5, PYCR3, RPL23, CD8A, CD96, APC, FCRL3, PRKCD, SLC25A6, TNFRSF10B, JUN, PTGER2, NOTCH2, GZMM, TCL1A, IL12RB2, AURKA, CXCR6, PSMA2, BUB1, STAM, CCL20, COX7B, TRIM22, SELL, FAS, HSPA9, TRAT1, CXCL11, IL17F, SRR, CXCL1, RDH10, NDUFA6, COX19, NRF1, IL36A, STAT3, MAML3, DHFR2, UBA5, NCAPD2, CHMP4A, CD9, LTB, TNFRSF11A, NEDD8, BATF, ACSF2, IL37, MFN2, TNFRSF4, PPIA, MPC2, XAF1, PCK2, DGLUCY, MAML2, COX16, CXCR4, CCR2, SHMT2, DAP3, MMP2, TNF, FOXO1, PPAT, ATP5PD, GRPEL1, ADD1, TFRC, ICOSLG, MYC, TNFSF9, OXSM, CS, BCL2L1, IKZF2, PSMB10, IL4R, CLCF1, PYCR2, NDUFA1, IFNG, CD3G, CCNC, IL3RA, ITGAM, NFATC1, PPARD, CPT1A, MIF, MTHFD1L, SLAMF6, IL23R, IGF1R, SLC2A1, PTPRC, SIRPG, NT5E, GZMB, CD3D, TNFRSF18, MID1IP1, TIMM17A, IDH3A, STAT5A, ALDOC, DOCK2, MR1, STAT2, CCL17, RAC2, SDHB, SLAMF7, MTHFD1, ITGB2, RORA, SELPLG, CCL11, NFKBIA, KLRD1, NDUFAB1, NRL, GATA3, FUT7, MKI67, CCR6, ERAP2, MTHFD2, TGIF2, MDFIC, TRAF6, TFAM, CTNNB1, CTLA4, FOS, COX4I1, GART, RDH5, IL26, IFI6, GPI, LDHA, EBI3, GZMA, SLC25A20, CREB1, BATF3, IL12RB1, SLC27A3, ALDOA, CD4, IL18, IFNGR1, CDKN1A, CIITA, TKT, HSPE1, SKP1, PRKAB2, HACD4, CTNNA1, ATG7, TGFBR2, GLS, CD40LG, CX3CR1, PLCB2, IL1R1, IL23A, CD247, TET2, DECR1, NDUFB9, STAT1, MAPK12, SMARCA4, CASP3, CCL28, RDH14, IL6R, PRICKLE3, HNF1A, LPAR6, ACVR1B, CXCR3, TICAM1, PSAT1, GFER, PTGDR2, SMURF1, SERINC1, JUNB, CD276, DVL2, MTCP1, ICOS, PGAM1, NRP1, CCR3, ATP5MG, NCAPG2, PDK3, HLA-DRA, LAMP2, TFDP1, CD84, TGFB1, IFNA1, PKM, FYN, IL2RA, TGFBR1, PIK3R3, IL1RN, IFI35, NFKB2, LAMTOR1, TNFSF13B, DHRS4, IL21R, GADD45B, IRF5, TNFRSF9, IL10RA, CCL23, CBR4, OAS3, CXCL9, COX7C, COX5B, PPP3CA, CD69, ACACA, OPA1, SLC7A5, COXFA4, MAF, PDK1, FASN, OMA1, STAT6, PTGS1, TRAF5, AKT2, AFDN, SGK3, CMIP, COX6C, NEK2, PIDD1, NOD2, MTHFR, CD99, COX7A2, PML, RPTOR, HLA-DRB1, LAG3, STAT4, LCK, CD38, RUNX3, ACVR1C, CD226, BTBD6, PFKFB4, LTA, FNIP1, FOXP3, ALDH3A2, CD27, LRRC32, MCAT, ENTPD1, TCF7, ZAP70, SHMT1, AHR, HK2, CHMP3, MTOR, FKBP1A, CXCL14, CCL18, IL12A, COX6B1, KLRG1, SMAD3, SOCS4, CKAP5, OAT, ACOT2, GRK2, PPT2, AREG, STK11, NME1, KLF2, NFATC2IP, MAX, MAP2K7, FH, SLC2A11, PTK2B, VAV3, TBX21, MT2A, ACVR2A, PGK1, SERINC3, ACAD10, NOTCH1, SGO2, IRF4, CISH, ID2, SOCS2, NCAPH, MMP9, JAK2, CCL5, SMC2, LIF, TYK2, RAE1, MTHFS, IL15, ZBTB16, UQCR10, CD80, NPRL3, TRIM33, TOX, GFM1, IFITM3, ACTN1, SP100, CD52, PDCD1LG2, IL32, IL18BP, MX1, GNG10, SIK1, FUT4, UBE2I

Column: 42003_2021_2721_MOESM3_ESM.xlsx-expTregx2_vs_expTregxs_restim-Gene
Caption: after either 2 (expTreg×2) or 5–6 cycles of expansion (expTreg×5). We detected 85 and **1**  Supplementary Data 1
Genes (511): PHGDH, COXFA4, STAT5A, IL12RB2, TOLLIP, SLC3A2, LPAR6, PGAM1, RDH10, SLC25A20, OMA1, GART, SP100, XAF1, NOTCH2, CPT1B, CX3CR1, BTBD6, GADD45B, TNFSF13B, PTGER4, CLCF1, IL6R, NCOR2, LAMTOR1, CCR5, CD9, CHMP3, CD226, SLC7A5, DHRS4, DVL2, RUNX3, NME1, LAMP1, CD8B, TNFRSF18, CSF2, CTNND1, JAK2, EBI3, LTB, LTA, CXCR4, SRC, MTHFR, TNFSF9, NME2, HK2, ATP5MG, PFKFB4, IFNAR1, SERINC3, SOS2, CD80, PYCR2, MTHFD2, COX7B, IKBKE, SKP1, ALDOA, GRPEL1, VAV3, SHMT1, IFITM3, CS, IL18BP, TRAF3, ALDOC, CALM1, ZBTB16, UBE2F, CBR4, FASN, LIF, MID1IP1, CCR3, MKI67, TFDP1, JAK1, IFI35, PPP2R5D, RARG, NRL, PIK3C3, PRKCD, NFATC1, OPA1, DDIT4, HSPE1, AKT2, CD4, LAT, AKT1, TRAT1, CEACAM1, MMP9, BCL6, CXCR6, CCL25, FOSB, BCL2, SELPLG, HSPA9, UBE2V1, IL2RB, PTGS1, PSMA2, CD84, TGIF2, PPT2, HDAC7, SHMT2, CCL18, RNASEL, MDH2, CIITA, ITGAM, MTHFS, RPTOR, CASP3, CTSW, NEDD8, LAMP2, CPT1A, CREB1, KYAT1, IL6ST, MR1, PCK2, NPRL3, SLAMF6, TYK2, ALDH8A1, PRDM1, IL2RG, PSAT1, RAI1, ATP5PD, NCR3, IL10, HDAC8, IRF1, UQCRQ, PIK3R3, NR3C1, ID2, CD200, TBX21, IDH3A, IL32, IL1RN, PTGER2, IL9, IFI30, TRAF6, IL1A, SMAD3, ADAR, OAT, FASLG, MYL9, NAA20, PSMA6, ACVR1B, MAF, FUT7, CD38, PYCR3, CD69, TICAM1, TNFRSF11A, PYCR1, IFNG, HLA-E, CXCL10, CD3G, ATG7, CDC26, PRKAB2, IL2RA, CCR8, GZMB, CD247, PRKCB, EGR1, SERPINB9, CCL20, TSC2, CTSD, TRIM22, MMP2, RAC2, WAS, RDH5, FAS, LRRC32, CCL5, SH3BP2, TGFBR2, SEC22B, OXSM, CD6, IRF9, TNF, STK11, CD86, GATA3, STAT3, CDKN1A, KLRB1, PIK3R2, WDR45, ATP5MF, ACACA, MX1, SGO2, DAP3, IL36A, CCNC, RBX1, ATG14, SH2D1A, TOX, GNG10, IL16, IL37, MT2A, OAS1, CTLA4, NRF1, NDUFAB1, SGK3, IL7, NDUFA2, JUNB, FOXO1, IL33, PML, IRF5, STAT5B, UBA5, LAG3, ACOT2, IL23A, ITGB8, CD3D, MAP2K7, LEF1, TCL1A, LCK, MPC2, GLS, CD52, SOCS4, PPARA, UQCR10, MTOR, PTK2B, SLC27A3, PTCD1, TRAF5, SMARCA4, IL18, PSMB10, IL10RA, TET2, IL4R, DGLUCY, IL23R, DUSP1, PCCA, ACVR1C, TRIM33, IKZF2, PDK1, GFER, IFNGR1, TRIM34, HIF1A, TGFBR1, SOCS2, HMGCR, FH, PTPN6, FNIP1, TFB2M, HLA-DRA, TNFRSF6B, GPI, NFATC2IP, CD40LG, TIMM23, CXCR3, PPARD, NDUFA1, SMC2, ITGB2, MAP3K14, ADD1, GRK2, DOCK2, CDC42, SCD, CCL17, TFRC, ERAP2, FLCN, RAG2, IFI6, TFAM, BCL2L1, NCAPH, MTCP1, TIMP1, CISH, FKBP1A, IL21R, CD96, PSPH, IFNA1, PGK1, CCR6, TIMM17A, COX6C, FYN, DIABLO, DECR1, HAVCR2, PDHA1, RDH14, CD274, BATF3, HACD4, IL5, MAML2, MTHFD1L, IL3RA, NOTCH1, OAS3, CD27, JUN, SMAD2, SLC2A1, PTPRC, MAP3K7, RPL23, PRICKLE3, PLCB2, NFKB2, IFNGR2, MTHFD1, COX4I1, CMIP, NFAT5, HLA-DRB1, TRIM25, VSIR, CCR7, FOS, IL13, CXCL2, IL12A, MAML3, SDHB, HNF1A, LILRB3, ICAM1, USP15, GNAI2, ARAF, ZAP70, PPIA, ATP6V1F, NEK2, CKAP5, CCR2, CD68, PPP3CA, MIF, CCL23, PIDD1, TNFRSF9, COX16, IL1R1, TCF7, PFKP, MAGED1, CTNNB1, NFKBIA, CD276, BATF, CD7, NRP1, NKG7, NDUFA6, ACAD10, COX5B, SLC25A6, PLCG1, ENTPD1, RELA, UBE2I, SMAD5, RAE1, SLAMF7, PRF1, RPL3, SOCS5, TGFB1, CD99, CRLF2, NCAPG2, DHFR2, CHMP4A, BUB1, STAT1, COX7C, APC, PIK3R1, ICOSLG, CTNNA1, MAX, KLRD1, MAPK3, ACTN1, PPAT, OASL, PARP1, ACSF2, TAOK2, ADORA2A, SMURF1, TKT, STAT2, COX7A2, TNFRSF10B, SIK1, ACADVL, IRF3, PTGS2, MAP2K2, AURKA, FCRL3, OAS2, VAV1, CCR4, RORA, MYC, CCL11, NCAPD2, FOXP3, SERINC1, CASP8, SRR, PSMA3, CXCL8, SLC2A11, PTGDR2, STAM, HADHB, IL15, COX19, TIGIT, IFIT2, ISG15, NSD2, GOT1, IRF7, PFKL, MFN2, NDUFB9, CD28, TNFRSF4, SLC2A2, IL12RB1, PKM, TOMM6, KLRG1, CD3E, PDK3, NFIL3, KLF2, NT5E, STAT6, TP53, FUT4, SIRPG, PDCD1LG2, ICOS, SELL, LDHA, BID, ACSL5, CXCL14, GFM1, CCL15, NMT1, IKZF4, AHR, STAT4, COX6B1, TRIM26, ALDH3A2, CCL28, GZMM, CD40, AFDN, ACVR2A, IRF4, TPR

Column: 42003_2021_2721_MOESM3_ESM.xlsx-DP_vs_Non-DP-Gene
Caption: after either 2 (expTreg×2) or 5–6 cycles of expansion (expTreg×5). We detected 85 and **1**  Supplementary Data 1
Genes (446): TRAF6, ICAM1, SHMT1, ID2, IL12RB2, ZAP70, FUT4, CD84, CD247, NME2, MTHFS, CD68, GRK2, UQCRQ, NMT1, GART, MT2A, MAP3K14, IL10, TP53, TIGIT, MID1IP1, NOTCH1, TKT, TFB2M, SLAMF6, SLC7A5, IL6ST, LILRB3, MAGED1, PPP2R5D, CCL5, RARG, SP100, HDAC7, NSD2, SOS2, ACADVL, CTSW, STAT1, MAF, RDH14, CHMP3, PLCB2, COX19, SELL, HACD4, GADD45B, COX16, AKT1, IL18BP, CD80, HLA-E, PDCD1LG2, CD6, APC, NFATC2IP, GFM1, KYAT1, COXFA4, PYCR3, DAP3, STAT3, CD226, TYK2, VAV1, GLS, IL2RA, PTPRC, CCR8, STAT5A, TBX21, CD4, SMAD2, NKG7, GNAI2, DOCK2, IDH3A, CDC42, ALDH3A2, PIK3R2, TIMM17A, BCL2L1, SDHB, TPR, PTGS2, PTGER4, SLC27A3, TRAF5, HLA-DRA, ATG7, DGLUCY, PIK3R1, HADHB, PYCR2, PRICKLE3, BTBD6, LAMTOR1, MTHFD1L, SMAD3, IL21R, MTOR, ACSL5, GRPEL1, KLRB1, OAS3, MAPK12, CD40LG, CD99, SKP1, SLC25A6, TIMP1, ERAP2, LTB, ACAD10, FASN, EBI3, CTNNB1, ITGAM, NDUFAB1, COX6C, TFRC, TRIM25, ENTPD1, IFI35, IRF1, ATG14, ATP6V1F, TNFSF9, WAS, CREB1, NFKB2, CHMP4A, CTNNA1, ACACA, SH2D1A, FUT7, MDH2, NCAPD2, NR3C1, HLA-DRB1, NDUFA2, TAOK2, LTA, CD38, SGO2, GPI, IL2RG, CD3E, OAS1, IL12A, PPAT, FKBP1A, BATF, TRIM33, LIF, NFAT5, GZMA, ARAF, ATP5MF, MAP2K2, MPC2, CTSD, PCK2, SLC25A20, FAS, RPL3, CD52, NEK2, PGK1, STAT6, OASL, NCAPH, SRR, CCR4, TFDP1, IFNG, DHRS4, DVL2, NFATC1, TGFBR2, MAPK3, PSMB10, CMIP, OAT, TNFRSF18, MAP2K7, CD200, TRIM26, OMA1, RNASEL, LAT, TNFRSF11A, CCNC, JAK1, TRAT1, ICOS, IFNGR1, NEDD8, IRF4, ACTN1, MYC, RPTOR, MR1, HK2, PRKCD, MAX, OXSM, AURKA, ADD1, SLC2A11, USP15, NOD2, TNFRSF6B, TRAF3, NCAPG2, NT5E, RELA, CD28, RDH10, PPT2, NME1, SERINC1, MTCP1, PSAT1, SLC3A2, TIMM23, CDC26, PPIA, IFI6, SOCS2, COX6B1, CD9, AHR, CASP3, PFKFB4, RAI1, ACVR1C, SOCS5, CASP8, ATP5MG, JUNB, PFKL, RUNX3, CPT1B, COX4I1, HMGCR, PYCR1, TICAM1, SERINC3, UBE2V1, PCCA, RPL23, TET2, AFDN, TFAM, PTPN6, HIF1A, DIABLO, SHMT2, PSMA6, IRF3, ACSF2, STAT5B, PKM, PLCG1, HAVCR2, COX5B, CPT1A, CXCL8, TGFB1, SERPINB9, TNFRSF9, LAMP2, CISH, PSMA2, IRF7, IFNGR2, IL12RB1, PML, TOX, HSPA9, STK11, MIF, STAM, HDAC8, CALM1, IL6R, PHGDH, TNFSF13B, IKZF2, NDUFA6, MFN2, PDK3, IL2RB, WDR45, NCR3, PIDD1, SMURF1, CD69, SEC22B, SELPLG, PTGER2, ADORA2A, GFER, PSPH, CTLA4, PRKAB2, LDHA, ITGB2, PIK3C3, CD96, LPAR6, PTCD1, NFKBIA, DECR1, CKAP5, JUN, CEACAM1, BUB1, RBX1, NFIL3, CDKN1A, ADAR, LAMP1, IFITM3, AKT2, PDHA1, RAC2, CD3D, DHFR2, SOCS4, CCR7, CXCL2, TOMM6, MTHFD2, SH3BP2, IL32, GZMM, STAT2, ALDOA, NDUFB9, CBR4, NPRL3, CD40, CCL28, STAT4, PGAM1, CIITA, NCOR2, FH, CS, OPA1, CXCL10, SMC2, BCL6, GNG10, PTK2B, ITGB8, IL16, BATF3, COX7C, IRF5, GATA3, PARP1, ALDOC, NRF1, HSPE1, RORA, RAE1, FYN, IL10RA, NAA20, FOXP3, IFI30, NDUFA1, PDK1, ATP5PD, LAG3, UBE2I, MAP3K7, TGIF2, ICOSLG, IRF9, PIK3R3, COX7A2, TNF, TGFBR1, PRKCB, CD3G, IL23A, ISG15, PSMA3, TSC2, OAS2, NOTCH2, JAK2, PRDM1, CXCR3, UBA5, TNFRSF4, GZMB, CD86, TRIM22, MTHFR, CXCR4, PPP3CA, MTHFD1, IKBKE, UBE2F, SIRPG, FOS, CD276, IL15, PFKP, CD7, DUSP1, TNFRSF10B, SMAD5, SCD, PRF1, PPARD, FLCN, SLC2A1, MKI67, SMARCA4, FOSB, TOLLIP, IFNAR1, KLF2, IL1A, XAF1, TRIM34, FNIP1, UQCR10, BID, DDIT4, PPARA, FOXO1, IL4R, COX7B, LCK, ACOT2, IKZF4, BCL2, GOT1

Column: 42003_2021_2721_MOESM5_ESM.xlsx-Figure_4b_Nano_Heatmap-Fig_4b
Caption: and 2. All source data used to generate figures are available in Supplementary Data **3**  Supplementary Data 3
Genes (58): ATP5PD, GOT1, SLC25A20, AURKA, SDHB, NT5E, GRPEL1, PDK3, TIMM17A, COX7B, OAT, ACADVL, ACSL5, PKM, ATP5MG, PFKP, OPA1, DDIT4, PPARA, CPT1A, FASN, DECR1, COX6C, COX5B, NDUFA2, CS, UQCRQ, COXFA4, ATP6V1F, ATP5MF, PDHA1, COX4I1, ALDOA, IDH3A, ALDH3A2, MDH2, UQCR10, ACOT2, GPI, FH, COX6B1, COX7C, PPIA, NDUFAB1, CXCR4, LDHA, MIF, NDUFA6, PGK1, SLC25A6, PGAM1, MFN2, COX7A2, HADHB, HSPA9, NDUFA1, SERINC1, HK2

Column: 42003_2021_2721_MOESM5_ESM.xlsx-Supp_Fig_7_HIF1A_targets-Supp_Fig_7
Caption: and 2. All source data used to generate figures are available in Supplementary Data **3**  Supplementary Data 3
Genes (29): PKM, ALDOC, PGAM1, MIF, HK2, ALDOA, PDK1, RORA, PFKL, SCD, CDC42, NFKB2, PFKFB4, BCL2L1, PGK1, PDK3, OXSM, TFRC, ANGPT2, PFKP, CDKN1A, BCL2, AURKA, DDIT4, SLC2A2, SHMT2, LDHA, CD99, SLC2A1
